Gene lists read by software from the paper's tables and supplementary files (Rummagene). Names were converted to human gene symbols, whatever the organism studied; row order is not kept.

Genes (6): FTH1, MT-CO2, GAPDH, FTL, GPX4, TFRC
Column: 42003_2025_Article_8421.nxml-Table_2-Gene

Paper: PMC12279947
